Gene lists read by software from the paper's tables and supplementary files (Rummagene). Names were converted to human gene symbols, whatever the organism studied; row order is not kept.

Genes (17): ABCC2, ASPH, CD9, CSTA, EED, FLOT2, HSPB8, MED17, MGST3, NLRP2, NOVA1, NTN4, SMPDL3B, TM4SF1, TTF2, UBL3, USP53
Column: cancers-12-01811.nxml--Gene
Caption: conducted survival analysis using the Molecular Taxonomy of Breast Cancer International Consortium (METABRIC) dataset (**Table 3**)  Signature Genes Associated with Poor Survival of HER2-positive Breast Cancer PatientsOfficial Gene SymbolHighCD9UBL3TM4SF1MGST3NTN4NOVA1ASPHEEDUSP53MED17SMPDL3BLowTTF2CSTAABCC2HSPB8FLOT2NLRP2

Paper: PMC7408688
